Source: Rummagene, which extracts columns of genes from supplementary tables. Genes are given as human symbols even where the study used another organism, and not in the table's order.

Genes (68): SHMT1, ADM, PPIA, YWHAE, PRRC2B, TRIM28, HSP90AB1, BLOC1S3, TMEM184B, NAV1, CBX6, GIGYF1, SPRY4, RBM4B, LASP1, ZNF609, ZNF805, GLUL, CDKN1A, URM1, NRXN3, SF3B3, NUP35, PHACTR4, ACTG1, NPR1, BCLAF1, PDP2, ATN1, RTL8C, SPINDOC, SELENON, KLHDC8A, MTRF1L, PABPC1, PNMA8B, SCAMP4, ARHGDIA, RPL10, APOL6, LMNB2, CCND1, TTLL12, FBXL18, NT5DC3, GDE1, TMED10, EPN1, RPS6KA4, DDX39B, NACC1, SLC38A7, WASF2, RIF1, TMBIM6, TP53, GAPDH, DDX24, MLEC, CDK15, KDM6B, RABAC1, SEC22C, SLC2A5, MLLT1, MDM4, HDGF, CBX8
Column: Table_5.XLSX-Sheet1-Gene_Symbol
Caption: possible differences in cell cycle regulation as several cell cycle genes including CCND1, CDKN1A, TP**5**  Click here for additional data file

Genes (1132): RLIM, KRAS, UBR4, SLC30A5, CACUL1, PDLIM5, LRRC15, SNX8, RAPGEF1, FNIP2, PHTF2, ZBTB6, LIN7A, DNAJC15, DNAJB4, SRGAP3, TBC1D9, CCNE1, TRMT112, CDC37L1, MBTPS2, GOLGA1, EXOC5, OGT, TRAF3, PDE4D, PLXNC1, PCGF5, CACNA2D1, LRP6, ACSL4, CEP170, ENTPD7, STXBP5, IPMK, VTI1A, VOPP1, MBNL2, STK38, IPO7, DAB1, CREB1, PFN2, GLUD1, PCDHA1, PTPRJ, NUP37, ARHGAP17, YPEL2, ZBTB16, SVEP1, PEX5L, BECN1, CLCN3, VAMP1, PLAG1, RPRD2, RASGEF1B, SCN2A, JADE2, FHIP2A, RAB40AL, FNDC3B, CDK6, PANK3, PDCD10, PXK, BTG2, RSF1, TRAPPC14, IGSF3, WDR82, SIPA1L2, ATXN7L1, YWHAH, AP2A1, ZBTB44, HPSE2, ONECUT3, E2F7, USP47, WNK3, NKX2-2, OXR1, WASF3, BTBD10, NEK10, ZNF704, SNX1, SMURF1, PCDHA6, MYNN, LONRF3, FAM117B, FAF2, VAV2, TMEM121B, KMT2D, CNGB3, BAZ2B, NOTCH2, TET1, UCP3, SEC22C, CAMK2N2, PITPNM3, ASH1L, SLC39A9, TNRC6A, AFF4, TNPO1, ZNF652, MFAP3L, PLS1, PCDHAC2, MTFR1L, LRRC40, CSGALNACT1, DENND5B, SV2C, CECR2, PPP6R2, CDC6, CHD2, SCAI, ZBTB8A, RASSF8, UBFD1, SKOR1, XPO4, SLC20A2, CDV3, GXYLT1, NAV2, PARD6B, SOCS6, NBEAL1, AGO3, ROCK2, CAPRIN1, SETD5, APPL1, ZDHHC14, PURB, TEAD1, AMOTL1, MRTFB, GNAQ, TET3, TNRC6B, GATAD2B, MAP7, NHS, KLHL28, GRB10, SKIL, LIN28A, MIER2, TMEM250, GCNT4, USP14, MAP3K9, SNRK, RSPO3, ABI2, HERC2, PIP4K2C, FOXJ3, PRKG1, MSI2, FAM91A1, E2F3, CMTM4, SLAIN2, PAFAH1B1, MOSMO, BACH2, MYT1L, AKAP12, OIP5, FAT3, PTPRD, NUDT5, ZBTB33, DCAF5, KLHL15, SOS1, SREK1, XKR4, GADD45G, PPP3R1, TMEM245, LRIG2, RAI14, TNIK, ARL10, TADA2B, MCF2L, TBC1D19, GIGYF1, PLXNA2, RASA2, CELSR2, VWA7, TMC7, RPS6KA3, SH3BP5, ADAM9, SESN2, ERLIN1, RFX3, SALL1, NAPEPLD, LPP, NRBP1, SHOC2, ENTREP3, CCNT2, XPR1, IRS1, FRK, TLCD3B, VWC2L, SENP5, ENTPD4, FBXL20, MAST3, DCBLD2, PDIK1L, IRF2BP2, ETV1, RETREG3, THBS2, TBC1D20, PHF19, CD69, GAN, KCNK7, SGSM2, ZBTB7A, SMAD7, STOX2, SNX30, GNS, ZC3H12C, ZNF362, VCF1, SNX16, FRZB, LRRC55, CLUH, PCDHA12, NFAM1, LIN28B, PELI2, EZH1, SLITRK1, LUZP1, NFAT5, RAPGEF4, ATP2B2, SATB2, CYRIA, UBE2K, RAD23B, EDA, NR4A2, RAB30, TRABD2B, STYX, SUCO, BCL11B, CAMK2N1, NOVA1, KMT2A, LHX1, REST, HAS2, PER2, PPFIA2, NUFIP2, SMAD1, AMER1, SEL1L3, NEDD4L, FASTK, QKI, RPS6KA6, FZD4, LPGAT1, DGKH, BTLA, KATNBL1, APBA1, SLC36A1, PAG1, CNTNAP1, RFWD3, CTDSPL, STK17B, ISM2, ANKIB1, RUNX1T1, WEE1, EPC1, RGL1, KIF5A, RAPH1, PDS5A, PPM1E, SLC2A13, SRGAP1, PIK3R1, FGF7, BRWD1, CTDSPL2, OSTM1, RNF38, ZFYVE26, RECK, AKIRIN1, NEK9, CHD6, CRKL, SLITRK3, THRA, TTLL7, TFRC, STXBP1, CFL2, N4BP1, KATNAL1, TBPL1, TMEM135, NCOA3, CYLD, NFIC, GPC6, MYCN, CBX2, CHD5, ZBTB20, SMS, TAOK3, PGP, TAB3, RASSF5, AHNAK, BTBD7, TENM1, BCL2L2, GALNT7, APP, CC2D1B, ZBTB9, SLC38A1, FBXO28, TRPS1, KCTD8, TIMP2, ARMC8, MYO5A, RBM24, PSME3, LONRF1, PWWP2B, ATXN1, SACS, BOLA3, MIF4GD, SIX4, SALL4, RCAN1, CHIC1, ZNRF2, FICD, KPNA5, MMP24, CAPZA2, MECP2, TPRG1L, SOBP, USP15, BCR, HTR2A, CUL2, SIK1, XPO7, TSC1, RARB, KLHL20, PAK5, PHF20, SLC4A7, RUBCN, AVL9, CRIM1, COPS2, ETNK1, SLC38A7, ZC3H7B, HSPA4L, PCDHA3, AK4, MAK16, SPEN, UNKL, GATAD2A, KIAA0513, ANKRD17, HELZ, FAM199X, HYCC2, CDK12, MTF1, RASD1, DIAPH2, PDPR, NFIA, SUZ12, TNRC6C, ARL4A, PCDHA11, SIDT2, CARM1, GPR157, MAPK8, SLC45A4, WNK1, GIT2, MINK1, RASAL2, NUCKS1, SAMTOR, PCDHAC1, ADAP1, CHD1, ACOX1, SH3PXD2A, HMGB3, HOOK3, MTMR4, CPEB3, FIGN, DLGAP2, PAWR, GABRB1, CCDC71L, SOWAHC, PAFAH1B2, LHPP, HMGA2, PSMD7, RETREG2, SLC2A3, ARHGAP5, ELAVL2, ELL, PTPN21, BDNF, NSG1, ZBTB37, CRK, PPIG, UBR3, MFN1, TASP1, IL1RAPL1, PPP2R5C, CNOT6L, ZC3H12B, AVEN, ALAD, AKAP13, RBMS1, PBX3, FUBP1, ZBTB34, UBE2B, SLC6A9, SSX2IP, NRIP1, NAV1, PHACTR2, CSNK1A1, MIGA1, TBC1D15, NR4A3, PIEZO1, SSH1, CCNG2, ATAD2B, MAP3K5, ESF1, ADAMTSL3, AMMECR1, RASEF, STRIP1, PPIL4, RNF24, OTUD4, ATG14, SLC4A4, KLF7, C6orf62, RAB40A, PNN, DYNLL2, PRR14L, POU3F2, EPHA7, DEPTOR, CALU, TSPAN5, SPSB4, WWP1, DCP1A, GRAMD2A, ANKFY1, ZHX3, KCNC4, WDR37, UNC80, KHNYN, NLRP1, CCNJ, NHSL3, CERT1, TENT5C, ZFHX3, FNBP1L, AKT3, PTGR3, CCNYL1, CD226, HAPSTR1, CORO2B, NAA15, GDA, LRRC8D, ZNF280B, ZFPM2, ALX4, RPP14, FERMT2, QTMAN, NPAS2, PI4KB, ETV3, PLEKHO2, IARS1, SDHAF4, ATL2, RUNX1, RSBN1, ZNF449, RAB10, EVI5, TMED8, ARHGAP26, NECTIN1, ARMH3, DORIP1, TP53INP1, IGF2R, SMIM14, TLK1, TENT2, SLC5A3, RAP2B, HCFC2, ABL2, CLOCK, TGFBR3, RNF157, PCDHA13, BHLHE41, PRRX1, FAM81A, SYPL1, SAMD8, DYNC1I1, CEACAM1, C15orf61, PNISR, PPP6R3, SAMD4A, ABCG4, AMOT, DOLPP1, ZNF367, TRIP10, MTMR3, PTHLH, ELK4, KIF5C, CD2AP, M6PR, CHRM3, ACAP2, DPP8, MIGA2, MAP4, WASL, NFATC2, UBE2W, YOD1, NDEL1, DCAF8, FMNL3, MSL1, RAB15, ZNF148, SLC2A14, PCDHA8, TMEM170B, NFATC3, RORA, PTCHD1, UHMK1, WDFY4, WDFY2, MEX3D, MBNL3, PON2, CALD1, SOCS7, KPNA4, DCAF10, BAHD1, USF3, INO80D, SINHCAF, TRPM3, BBX, MBNL1, FXR1, ELK3, ZBTB18, VPS4A, ESR1, USP37, HNRNPA2B1, LHX4, HLF, SYDE2, DPYSL2, DICER1, ENTREP2, RTKN2, ZNF831, VEGFA, NUAK1, TACC1, FRMD4A, GRIN2A, UBL3, SEMA3A, PCDH17, WDR47, VAT1, CELF2, CCNJL, PTPDC1, SETD7, RAB11FIP1, FAM13A, ATP13A3, LRRC58, TOGARAM1, PITPNA, NTNG1, RBBP6, POGLUT1, DLG5, SYNDIG1, SUSD6, IGF1R, RAB22A, PPARGC1B, UBE2J1, EDNRA, ROR1, TRIM66, MIDEAS, FBXO21, NOL4L, HIPK2, FYN, SATB1, SH3GL2, CPEB2, SLC35F3, ST8SIA3, PTEN, ST8SIA4, PABPC1L, PCDHA5, GNAO1, RAP2C, FOXG1, RAB4B, AXIN2, PCDHA4, CCND1, PDK3, DGCR2, NCS1, PDZD8, ZBTB10, AJUBA, PLXNA1, PHF6, USP42, PTH, YES1, AP3M1, SNX12, MAP3K21, GPR63, CYB561D1, PTPN4, RBM15B, PDAP1, G3BP1, YAF2, PLEKHA7, STRN, SRI, SPRED1, FRMD6, ABCF1, ALG9, FRS2, PPP6C, CHD7, GID4, RYBP, PTPN3, FRYL, PIP4K2A, PAK3, WNT3A, TMCC1, CNKSR2, SETD1B, GNAI3, MAP2K6, SRSF10, CRTC3, DESI1, ERC2, SLC7A2, TULP4, ABHD2, KLF9, EIF4B, LRIG1, JAK1, MED12L, JOSD1, ZMYM2, RAB11FIP4, JARID2, TMEM259, PRRG1, LRP1B, RASGRF2, LHX9, WDFY3, DENND11, PHLPP2, DNAJC16, ITPRIPL2, KMT2C, MAP3K12, MLLT6, MALSU1, DIP2C, MIB1, FAM13C, CBX8, DLL1, BAZ2A, TAOK1, CNNM2, ZBTB39, MICOS10, SNX18, NACC2, ANO3, SFMBT1, ACVR2B, JAKMIP2, FNDC3A, SLC9A8, KCNK10, PCDHA7, LITAF, GAREM1, FURIN, COBLL1, GSKIP, ZBTB41, FBXW7, RASGEF1A, ELL2, RAB3D, GPATCH8, HMGA1, MIER3, BNC2, GJA1, ADGRA2, THRB, ACACB, ANKRD33B, ESRRG, EGLN1, OMG, ARID4B, ARIH1, GALNT13, HEPHL1, OCRL, TTC9, ITGA2, PCDHA9, NF1, KPNA3, PLSCR4, ESRRA, TGFBR2, HOXD11, CCDC50, UBE4A, CDK8, NPAS3, RORB, PLAGL2, TSPAN9, SEMA6D, FBXO10, REEP3, DYRK2, STX6, CACNA1C, HCN1, CEP85L, PI4K2B, CDC23, IPO9, UBE2QL1, HNRNPA1, VAV3, KIAA0232, CAB39, KIF23, TCF21, SIK2, G3BP2, YTHDC1, DEDD, SLC30A10, CAMKV, PAPPA2, MAP3K3, FOXJ2, CRAMP1, MED26, UBE2Q1, DCUN1D3, CCDC6, KSR1, ONECUT2, PRRT2, ARL4C, SNX33, TWF1, MAML1, TXNIP, KLF12, BCL9L, AGO1, NAA25, ARID4A, B4GALT6, GPRIN3, ZBTB43, IP6K1, ADAMTS3, LYSMD3, PPIP5K2, HIC2, NREP, ITSN1, TDG, RUBCNL, ZCCHC2, RNF217, ZNF697, SGMS2, GSTCD, SLC25A37, FSTL4, DLL4, YTHDF3, LHX8, BMPR2, HMBOX1, SETD3, NR2C2, CREBRF, GRHL2, USP44, MFN2, MAP3K2, ASPNAT, ARHGEF3, UBN2, MMS19, KCNN3, IHH, RGS17, RGS4, BCL2L11, BCL2, PHC3, RFFL, ACTR1A, SYNRG, ZKSCAN1, WNT4, ELAVL3, SCN1A, CCDC178, PDK4, CNN1, NLGN1, DCUN1D4, TVP23B, FAT4, PLCXD3, STAG1, ZNF827, P2RY2, DCUN1D1, KLF11, CINP, SLC25A36, PURA, CSF1, TBL1X, FAM168B, SHROOM3, CHD9, EN2, ZNF654, PKIA, KIF3B, FZD3, CLCN5, CYB561, CDK5R1, ATXN1L, SH2D2A, COPS7B, TRIP11, RCOR1, ELOVL6, AGO4, CMPK1, GLCE, CCND2, LRP2, TBL1XR1, EFNB2, MAP3K1, FGF18, PCDHA2, DRD1, ZNF711, MYB, PTGFRN, PDE3A, RNF125, SLC41A2, NOS1, MEF2D, GPCPD1, ENAH, SCN3A, SLC71A1, SPRY3, SPRY4, KLF10, PPM1A, HOXA2, LYST, PLEKHA1, SKI, UBE3C, CSNK1G1, NFIB, RBM12, U2SURP, TRIM71, GPR6, SOX4, FOXB1, SLC22A23, SLC35A3, ADAMTS5, SDC2, EPC2, LATS2, ZNF532, EIF5A2, BNIP3L, ITGA4, TNFAIP1, DRP2, NAPG, PHIP, SMAD5, CADM1, TMEM87A, KLHL18, PGM2L1, RNF152, SNX11, PEAK1, NUP50, CERS6, EPB41L4B, MAPK1IP1L, SACK1F, CYP26B1, PIAS1, DENND2C, A1CF, TFCP2L1, TLE4, RPS6KA2, EED, AP2B1, NEURL1B, EEA1, TMEM154, DCUN1D5, FYCO1, VCAN, ANKRD52, USP6NL, LDLR, SCAMP5, CASK, GALNT1, PDE3B, SBNO1, WASHC4, FOXA1, TSC22D2, POLR3G, KIF21A, SNTB2, STC1, USP31, CADM2, ELP1, CDC27, MYBL1, FAM110C, STRBP, STX17, RIMS3, SEC24A, KIF1B, TERT, BZW1, FOSL2, PDHB, AIFM1, ARAP2, ACSBG1, SIM1, USP3, ASXL3, TMEM100, PRKAB2, DSTYK, KPNA1, SOX6, AQP11, VPS13C, RASSF4, SALL3, DYNC1LI2, AGPAT3, KIAA1549, VAMP8, GNA13, LCOR, UBE2R2, PCDHA10, AKAP11, RPS6KA5, SCN8A, TM7SF3, SLC35G1, CDCA7, FGF2, BCL6, SPATS2L, CLSPN, SNCG, UBXN2A, BTRC, SMTNL2, EIF4E, ZHX1, TMEM168, PLCB1, ARHGAP35, RAB11FIP5, ZNRF3, TGIF2, RGMA, FAM131B, RAB11FIP2, MNT, RAPGEF2
Column: Table_4.XLSX-Sheet1-Gene_Symbol
Caption: genes including CCND1, CDKN1A, TP53, and CCNE1 are potentially regulated by differentially expressed miRNAs (**Supplementary Tables 4**)  (related to Supplementary Figure 2). MIRTURNET target enrichment for the nasal network  Click here for additional data file

Genes (15): NIPAL1, SPARCL1, LGI1, LUM, CLEC19A, PYROXD2, TMC5, CDH9, CRIP2, ANGPT1, RENBP, TMEM215, TLL1, LRTM1, GABRA1
Column: Table_2.XLSX-top_significant_gene-gene
Caption: and nasal regions of the developing rhesus eye (Figure 1F and Supplementary Tables 1, **2**)  (related to Figure 2). miRNA-sequencing results of Macaca mulatta retinas  Click here for additional data file

Paper: PMC8060505
